Paper: PMC13658472
Gene lists read by software from the paper's tables and supplementary files (Rummagene). Names were converted to human gene symbols, whatever the organism studied; row order is not kept.

Column: 414_2026_3896_MOESM2_ESM.docx-2-Genes
Genes (9): ZFP36 DUSP1 MT-ND3 RPLP2 EGR1 JUNB H3-3B FOS GAPDH

Column: 414_2026_3896_MOESM2_ESM.docx-3-gene_symbol
Genes (8): FOS EGR1 DUSP1 H3-3B JUNB MT-ND3 RPLP2 ZFP36
